Source: Rummagene, which extracts columns of genes from supplementary tables. Genes are given as human symbols even where the study used another organism, and not in the table's order.

Genes (1000): TMEM191C, FAM151B, UGT1A1, MCCD1, FOLH1, TMEM92, SLC17A2, USP43, SLC25A48, XDH, TMEM150B, AQP12A, ALCAM, SLC22A2, TNIP1, SRPRB, KRT35, TFAP2A, DMBT1, TNNT1, HIGD1A, CDR2L, SHLD1, NEUROG1, CDC50B, STX1B, VPS53, LEMD1, C6orf15, GALP, MLIP, USP17L19, USP8, IL22RA1, LIPG, ZNF750, PLBD1, PARD6B, CYP2W1, PLAU, NPSR1, AKR1C4, PKP3, KLK10, KLK8, TRMT11, FIGNL1, AFAP1L2, IFNL2, RNF111, TM4SF4, CRISP1, ADH4, BTNL3, RAB17, ASPHD2, ARPC5L, VWA3B, EXTL3, REM2, CFI, FAM163A, SORD, TRNP1, SMIM24, IBTK, SLC2A2, CEL, ART3, TTC7A, PGAM4, HSD17B2, MIA, SPPL2A, PPP1R1B, ENTPD3, OTX1, PATE2, REG1A, FAM186A, MTCL1, C1QTNF1, DNAJC5, NCLN, CTNNA2, GOLT1A, GATA4, ATP2C1, CSF1R, FGD5, CIMAP2, RBP1, WWC1, MOCOS, MISP, IL40, FUT2, CCL24, RND1, PCSK9, RPAP1, MCIDAS, LUZP1, RAET1G, PRR23A, REG3A, TXNDC2, PHYHIPL, CIITA, MGAM2, GBP7, PLEKHS1, USP17L15, MECOM, TSHZ2, SHH, CADM1, PTGFRN, ENO1, EFNA2, SLC16A2, GLTPD2, TINAGL1, TNFSF15, MYEOV, SERP2, OTC, HPCAL1, EPX, PATE1, DIRAS3, MTHFD2L, MMP20, DRGX, SPHKAP, POLL, MPZL2, KY, CLDN12, PLEK2, UGT2B7, KLHDC7A, MON1A, GTF2IRD1, SMG1, PRSS8, TRIB2, PPP1R1C, C8orf74, DAG1, RCC1, PHLDA2, SACK1B, CLDN16, SGPP2, CLIC6, ACRV1, ZFAND1, SEMA3C, CXCR3, COL1A1, DSC2, EID3, KLHL3, ASPRV1, MX2, TTLL3, SLC5A8, LYPD8, FADS1, CDC42EP2, IDI2, CDSN, TMPRSS15, CELA3A, DCAF4L1, KCNS1, CXCL9, HLA-F, C1orf116, EDN2, RASSF10, SLC9A3, AGFG1, PIP5K1A, TM9SF2, IDH2, TFCP2, DEFB113, APOBEC3B, AQP4, TACC2, MCHR1, MROH6, PTAFR, HLA-DPA1, TMPRSS4, DACT1, SAA4, LY6D, ABCC3, TRIM10, SERPINA3, NAPEPLD, SLC39A14, PLA2G4E, GATA5, AGMO, PGLYRP3, TOM1L1, RAD18, VAMP5, ZNF695, MXRA5, BACE2, DAPP1, STK11, ZIC1, PNKD, TCIM, TNFSF13, HELLS, SYNGR2, GRIP2, CLDN15, CCDC70, PLG, CEP72, PLA2G4D, KCNIP4, NFE2, TM4SF1, LYPD1, TNFRSF10A, CTRC, GPATCH1, STEAP3, ARHGAP32, PML, HSD17B1, CMBL, USP17L10, RGS8, KLK7, LYZ, ALDH3B1, RBPMS, TGM2, GIMD1, RDH13, CCL25, ANXA10, TMC1, CX3CL1, ATP8B1, PLIN5, WFDC12, GTPBP4, LEKR1, MYRF, CDC42EP5, SULT4A1, PFKFB2, ACOT8, PRR23C, SH3TC2, HSPA4L, PRSS22, PCDH8, SPINK1, PSAPL1, LARP1, TSPAN15, ATP6V0A4, STRADB, ARHGEF39, CST3, LHFPL7, SLC34A2, SLC10A6, OR1M1, CIDEC, SCG2, AKR7L, KRT80, ITGA3, SLC7A5, RNF182, REG1B, FRMD5, SPOCK2, GAGE13, LYPD6, CASP5, F11, SRL, GSTP1, CD300LG, FARSB, RASSF4, ALDOB, PLLP, IVL, MUC13, PLA2G2D, SPNS2, KRT7, DYTN, RNF149, ZNF584, ABCG5, CCL28, SMAGP, FBXO21, SLC11A2, DHDH, PPP3R2, TRIM15, BCL10, CD302, WDR13, RALB, TTC36, IL36B, BMAL2, RAET1E, BRINP3, C1GALT1, TFR2, LGALS2, TMEM200A, CABS1, DKK4, PAQR7, C1orf210, FERMT1, SAA2, CYP4F11, SCRG1, EPHX4, FXYD3, GDAP1, C4BPB, KLHL25, FAM3B, RWDD2B, MMP1, CYB5R2, CPE, PYCARD, PLA2G2C, KRT16, RPP25, F3, CPNE4, GSK3A, LGALS4, SLC1A1, ILDR1, MYADML2, RAPGEF5, TENT5D, SEMA4B, AADAC, OR8A1, VPS72, TRIM72, NAXD, GGT1, TPM4, TRIM22, NR0B2, DUOXA1, S100A9, GJB3, IGFBP2, HDHD3, CACHD1, CANT1, KCTD3, NHSL3, ADRA2A, BBC3, LRRC66, JAGN1, KRT2, BHLHE40, CLUL1, LYZL4, MYO7B, CNDP1, FUT6, HSPA12A, KCNJ16, TNFRSF6B, DUOX1, CHAC2, AZGP1, UBXN10, PRDM16, TENM2, STOML1, SH3TC1, MEIS2, IGFL1, SLC17A8, SAA1, PLA2G2A, TSPO2, PLA2G2F, UNC93B1, ITGA2, TMEM61, TXN, TRAF2, STARD13, KCNJ3, DMBX1, NPAS2, S100A12, CYGB, SHANK2, KCNE4, FBXO44, CNKSR1, BATF2, NANOGNB, CCL20, IGSF23, GPRC6A, PALMD, CTSH, SDC4, RNF43, VSTM5, SCAMP5, ZGPAT, ABHD17C, KRTAP5-3, PCDH7, NLRP6, TMEM265, CARD14, MMP10, ZNF358, CDK18, HNMT, TP53TG5, KRT75, TC2N, EPN3, MVB12A, TNNI3, HAL, APOL5, LHFPL2, MYL4, MAL2, CBLC, GAGE10, FCRL2, OCM2, TMPRSS3, PSORS1C1, OOSP2, ANK3, TNFRSF12A, HID1, SULT1C4, ZC3H12D, TERB2, CDC42EP1, NECTIN4, ZC3H12A, LIN9, SNX9, ABCA13, CYP1B1, SEC16B, PNPLA3, CYP3A7-CYP3A51P, APOL1, KPNA7, ENPP7, IL1RN, SEMG2, ECM2, JPH1, IRF1, SULF2, GBP4, SULT1C3, SAA2-SAA4, S100P, SIGLEC15, ADGRG7, MGST1, SYS1, FBP2, GPBAR1, AQP12B, KCNN4, CCDC125, RBM47, SPAM1, ANGPT1, TRPC5OS, SGK1, CASP10, XPA, L3MBTL4, PRRG4, PIGR, KDM4C, OR13J1, CLU, CELA3B, ATG16L1, BARX2, C11orf91, PHKG2, EPS8L1, JAG1, MATN2, TINAG, FBXW10B, IL38, JAK2, PLPP2, SLC6A14, TRIM69, USP17L20, TBX3, TMEM139, SPMIP3, SLC7A11, SLC26A3, WASHC3, INTS8, SLC28A3, SLC12A7, MUC1, OTOL1, TRMT44, TBC1D21, KRTCAP2, HLA-DRB5, ST8SIA3, CASP4, NPC1L1, CGN, CREB3L1, MTLN, CYP2B6, EIF3M, CLTB, LDHAL6A, USP17L17, SH2D4A, SOX14, COTL1, CLDN18, RPS15A, ANXA3, SLC7A7, SULT1C2, CTAGE1, PDX1, CLDN1, PYDC2, EVPLL, ZSWIM3, CA9, OR9I1, LCLAT1, TRIM29, TMEM219, CBLN4, MSRB2, CES3, NR2E3, SH3RF2, SPMIP5, SLC7A9, IL36RN, MYO6, BST2, RIMBP3B, SOX9, TXNL4B, NTSR2, FBXL5, ZNF775, SMAD3, HTATIP2, SLC25A47, GSDMB, SMTN, KNL1, DOT1L, SAMD3, BOD1L2, MRPL52, ABCA12, TNFSF13B, RHOBTB3, MSI1, PTGR1, ENKUR, CEACAM20, B4GAT1, SLC52A1, ETV7, SPINT3, KIF16B, SAMD9L, CD40, ANKRD22, FBXW10, CFAP44, ARFGEF2, STH, BTC, TJP2, COBLL1, RNF215, TNFRSF11A, CXCL5, CYP3A7, DHX38, GALC, AMER1, BLNK, BLVRA, CXCL11, HLA-DQB2, LYN, HLA-DRB1, CHMP4C, GJB4, C2CD4B, SACK1A, SLC1A3, CYP4F12, USP17L12, HKDC1, GJB1, FOXQ1, POTEE, GRAMD2A, CD74, CHN2, IL20RA, NAPRT, PTER, CLDN9, MRPS22, LGALS3BP, RXFP1, WFDC11, ONECUT2, DYNAP, CRK, SLC5A2, CT83, ASAH2, LAIR2, C6orf132, MROH2A, SP5, AKR1B10, NCCRP1, SLC1A7, NOS2, ALDH1A2, RAMP1, HEXB, SMIM31, CLIC5, PTP4A1, TEAD4, ZBTB47, GAGE12J, PKDCC, HLA-DPB1, IL17REL, TRIM31, NIPA1, CYP2C18, S100A2, C4orf51, SPO11, S100A14, TJP3, CHRM3, GPRC5C, B3GNT3, LRRN4, ARL9, KLHL40, RPL35, REPIN1, MET, ADRA1D, COPZ1, HNF1B, SEZ6L2, MB21D2, SPATA12, KYNU, UNC93A, BPIFB1, ALDH3A2, SUPT5H, ESRP1, EDAR, PLS3, CTTN, SLC4A11, VMO1, AP3D1, ARHGEF10L, SLC25A21, ARLN, CCNJ, ZBP1, TAAR2, HNF4A, PRR36, PPP1R14C, ME1, TM4SF20, CCNO, CFAP221, TRPC6, ATP1B1, SLFN5, SMIM9, PLA2G3, RASSF9, TESC, ADGRF1, KCNN3, CXCL3, UBD, PKNOX1, CCBE1, SBNO2, HIP1R, GABRP, DDO, SYBU, SERPINB5, MGST2, PYCR1, TRIM34, KRT17, RHOD, GPRC5A, GABRB1, GTF2I, EDN3, CLDN7, LAMB3, XKR9, CRISPLD2, GPX2, KLK5, AKR1C3, AHRR, CPM, HHLA2, IFNL1, EPHA2, SLC16A4, LACTB2, RIPOR3, KLK6, BIRC3, MRAP2, PI3, CARD6, RIN2, PARP8, CD82, RUSC2, KRTAP10-4, LARS2, KRT86, FAM3D, KRT20, CYTIP, TTC22, NANOG, ERF, SLC5A1, NR1H2, PKD1L2, ATP11A, C3, MALL, S100A16, USP17L11, NKX6-3, ZNF281, C15orf62, MALRD1, PRMT2IP, NRP1, IQCF1, APOL4, C2CD4A, ROR1, PROCR, LCT, TGIF1, TMEM171, BIVM-ERCC5, STARD4, SLC5A11, FADD, ASPHD1, ZBED11, EPCAM, CLDN25, GCNT3, PITX1, AQP10, VTCN1, MRPS11, FURIN, USH1C, LAMB1, OAS2, LGI1, KLK9, ZG16B, CHRNB4, IQCE, ORMDL3, KCNA10, PLAC1, ACACB, SMOC1, REC114, BAK1, ANKFN1, FUT3, FLRT3, CFB, CHD9, ABCG8, COL20A1, NFE2L3, FRK, ARHGEF3, SSTR1, KCNK1, TMEM25, DUOX2, ACKR4, GPD1, CDC14B, DNAAF3, YOD1, MST1R, USP33, CD177, TTC9B, TMC5, IL7, CDH1, LRG1, KRTAP5-2, BANP, NTN5, SLC67A1, PGLYRP4, TULP4, MUC4, SDR16C5, SSTR5, ITGB6, NSFL1C, NR1I2, VNN1, CASP1, BAIAP2L1, EPB41L3, PRR23B, HS3ST1, RPS16, PLA2G2E, SLFN12, OPLAH, FBXO2, MMP3, ANXA2, PTPRH, RFPL2, SLC6A9, GNPNAT1, HIBADH, NQO2, TNS4, CIROZ, KRT15, MVP, EMB, ACBD7, PDSS1, TMEM63A, LRIG3, GABRA4, UBE2L3, SPATA6, TM9SF4, IFI27, CDH3, STK31, ETS2, CAMKK1, MYBPHL, RIPK4, PKP2, GGT6, C6orf141, PHKA1, ACY3, DEFB114, CYP3A5, CAPN8, CTSE, EHF, TSG101, NLRC5, SLC35A3, RPS25, FAM8A1, KRT5, CHST5, KCND3, SMIM32, AAMP, SSR1, TMEM45B, GPR39, TRIM46, DUOXA2, DDC, ONECUT3, SNTN, CASP8, CCDC181, OLFM4, USP17L13, KRT73, ALPG, SLC22A3, TENM3, ASZ1, GSX1, TMEM213, PTPN14, LARP4, APOBEC1, LIF, TMC7, NQO1, LIPH, APOL2, ADAMTS19, AK1, MDFI, IRF8, ACE2, KRT6B, LENG9, ENC1, ENTPD7, CCDC170, MUC3A, MSMB, ZNF654, MIOX, TMEM238L, PDZK1IP1, SCNN1D, HTR2B, TECTB, GJB5, MUCL3, RP1, LCN2, IL17RE, ANGPTL1, TMEM270, KRT19, HABP2, BTBD2
Column: 41588_2026_2755_MOESM6_ESM.xlsx-top1k_proteinCoding_gene-Topic7_Gene

Genes (999): KIAA1671, NFASC, IRF2BP2, SERPIND1, MXD1, RASD1, IGSF23, FBXO16, NOXO1, DEFB1, KLK10, ATF4, WNK2, PAX9, PCDH20, FURIN, PDGFC, PCP4, TMEM176A, KIT, CIROZ, GPR160, TRIM58, DNMT3A, CCDC12, SLC12A9, SLC25A13, RASD2, SMCO1, UPK2, CMIP, TAS2R60, GAL3ST1, NR4A1, FAM228B, VMA22, NHSL1, TRIO, MACC1, MAP3K9, GLB1L, CDK5, FKBP9, RPL28, DLX2, PAWR, RIMS2, CKB, KCNN2, BEND7, CDC42EP1, B4GALNT4, KCNK1, OGDHL, PRAME, CADPS, SYP, PDE4D, EPHB2, EPHB3, SIAH2, NECTIN2, ATP9A, INPP5B, CCDC14, LGR4, UNC5D, NRARP, POU2F3, DGKI, GPRC5C, REPIN1, COBL, TOX3, SLC44A4, GNAT3, WNK4, EPPK1, VWA5B2, GAS6, TNPO2, SLC35G6, PLPP2, FAM81A, CASZ1, LYSMD2, SIGIRR, KLK14, CCDC85C, KCNH2, CAPG, SPRY4, ADH1A, C1orf210, VIL1, HOXD11, C11orf87, INTS5, HOXB8, LOC728743, SH3YL1, SLC35F4, SACK1H, MRPL49, HPGDS, NSD2, FOXI1, CPLX3, ZFPM1, DPP8, CEP170B, ST6GALNAC3, ENAH, CSK, STAC3, SORT1, ARHGAP32, SELENOM, MECOM, IGFBPL1, KLK9, TPRN, PPP1R26, CRIP1, CPVL, NHSL3, CHAT, CNTNAP5, TAS2R41, PDZK1, OTX1, PFDN5, CARD10, GCAT, RASGRF2, GRIN2A, CHMP2A, CDH1, CACNA1D, BIN3, KIFC2, NLRP14, STXBP5L, NEBL, DEPP1, CNKSR3, GABRA6, SPRY2, TMPRSS6, ABHD5, LYPD8, ARHGAP8, KRTAP5-1, PSMD9, ELAVL2, IRS2, LLGL2, SYT8, ZNF703, ABO, KRTCAP3, CPB1, FGFR2, ACP1, SDC2, KLK11, HPCA, LRP6, TMEM203, KLF4, MAMSTR, UNC5B, FAT1, TMEM179B, EMG1, LMNA, RPL12, KIF21A, HSPA4L, ZNRF1, MRS2, ACVR1C, TEAD2, LYZ, MNX1, HOXD9, HOXA11, PTPRN2, HOXA2, TNFAIP2, LRFN2, RASSF10, BCL9L, ACACB, TGFA, UBE2S, GABRB2, DIPK1C, LSR, ELOVL4, ARL15, TJP2, DKKL1, SLC4A2, KRT80, ILDR1, FAU, TFF3, TEF, PDE2A, RNF223, SOX2, BUB3, ENC1, RET, ZNF428, SNX7, TCL1B, MARVELD3, CD24, C3orf70, CCDC163, VPS53, WDFY3, MYRIP, PLCB2, CREG2, FOXD2, PPP1R1B, CXXC5, SLCO3A1, ZNF395, PTGS1, CDC25C, INTS11, RASL11A, MAGI1, ELMO3, TUBA4B, HRAS, MYO1E, LYPD6, ZNF697, ELF3, ERBB3, FRY, HIP1, ANO10, RNF43, CRYBA2, TAS2R38, CDCP1, DCLK2, GCOM1, A3GALT2, CRIM1, MARCKS, SH2D6, C1orf115, FOXO6, KCNJ2, CORO2B, ARNT2, RGMB, WWC1, VWA1, SLC39A4, PTPN6, CPM, CDK2AP1, DKK3, SOX1, TPI1, ASXL3, TENM4, MYBPC1, CD37, ATP6V0E2, RAB25, RECQL4, AVIL, FAM43B, RNF186, MARCKSL1, KRTAP3-3, NAV2, PPM1H, RFLNA, TMEM63A, SOX13, HOXA1, AFAP1L2, DOCK6, HRC, OTOA, HES3, EIF5, ANO7, GRTP1, SHMT2, BANK1, CEBPA, NEFH, MCF2L, GLUL, IMP4, LRP5, STK38, FZD10, OR2AE1, PPDPF, FAM151B, RGS13, RABL6, BAIAP2, TSSC4, TPTEP2-CSNK1E, ADRB1, GPR143, DEAF1, OTOG, RAB4A, ZFTRAF1, MARVELD2, RIPK4, PLCXD3, ZNF541, AJUBA, ZNRF3, SLC34A3, EPB41L4B, PCDH8, EFNB2, TUFT1, NAA38, ADAP1, MYLK, PAQR4, TTLL10, MMACHC, MAML3, HSBP1L1, MYO10, CRYBG1, SLC18A1, GLP1R, SH2D7, EXOSC4, MYBPC2, CNP, GRIK2, TET3, SLC1A4, ELOVL7, MTMR7, HCN1, VAV1, SEC16B, DSG2, HOXA6, MYO5B, BNIP3, ZNF503, GPHRB, ESRP1, EVX2, CAMSAP3, SH3BGRL2, THBS2, SP9, NUDT14, DMRT2, ITM2C, FUT2, GATA6, ITGA3, TREH, SLC29A1, ST6GALNAC5, CHAD, STK16, HOXA7, TEAD4, HOXA4, TFCP2L1, GPHRA, RHOB, RAX2, LMNTD2, ST14, PCLO, ZNF804B, PRKCA, SERP2, HCK, IFI6, PTPRE, SPINDOC, CEBPD, KREMEN1, PLEKHG3, IGFBP2, GNAQ, ARHGEF39, ARHGEF38, VSNL1, CMTM8, B3GNT5, DUSP4, RASSF6, MAP1B, NR2F2, SLC9A2, SLC12A2, DAG1, NR3C2, LRRC24, ERLN, RALGPS2, DEGS2, PHB2, KLHDC10, HNF4A, HSPA2, PLEKHB1, PROX1, LARGE1, OCLN, GTF2I, MAP1LC3B, CTDSPL, MRPS21, FOXC1, ITGB8, EFNA1, LMCD1, EEIG1, HTR3E, PTPRK, FBXO31, ITGA6, ALKAL1, KRT6A, CDX2, JAG2, SLC22A23, TUSC1, AZGP1, FAM222A, PKDCC, FBN3, PDGFA, B4GALT6, RNF152, FAM47B, SATB2, DPYSL3, TRPM5, HOXB7, FAM47E-STBD1, RAPGEF5, ZNHIT2, SRL, HNF1A, VEGFA, HOXB6, GPT2, TNFRSF25, ENTPD8, GNA14, ANKRD61, APP, ZNF775, PRR15, PHF2, C11orf98, RUNX1, SBK1, TBC1D2B, KLF7, ADPRHL1, GPR158, GAPDH, ITPRID1, HEXIM1, SIRPA, TRIR, BAIAP2L2, PBXIP1, TPBG, CELSR3, ONECUT2, PLPP4, PAQR7, GPER1, CCND1, KCNQ1, TBX3, GLYCTK, NECTIN1, FZD5, NKAIN3, GPR137B, HMX3, GOLGA7B, AGAP1, KLF5, PATZ1, HNF1B, PIP5K1B, FMN1, C1orf198, LTBR, STK3, PITX2, FOXA2, ATP1B1, NEURL1B, LGALS4, OVOL1, DKK2, PDLIM1, CIMIP2A, TNRC18, CLDN1, ABCB9, URAD, COX7B2, ACVR2B, TBL3, FES, GPAA1, KHDRBS3, MYCL, NCAM1, C2orf66, OBP2A, GMPR, ADORA2B, HAP1, HMX2, CDX1, GPR142, TTC6, NQO1, MPL, EMP2, NOVA1, OSR2, SF3B6, TFAP2C, NOTCH1, MISP3, PLEKHA5, POU3F3, PRR36, TCP10L, TMEM198, SH3PXD2A, GRK5, TMEM51, USH1C, LRRC23, HOXD8, RAB6B, TENT5A, ALOX12B, ANO5, MLF2, SLC39A13, DSP, CTTNBP2, FHDC1, SLC5A1, POLR2A, TOX, FOXA1, FOXB2, HOXA10, ADAMTS19, CHPF, MTSS1, ABHD11, KRT8, SLCO4A1, INSM1, TMEM238, ADGRL1, LRSAM1, MYO18A, ANKRD18A, JAZF1, GRHL2, POU2AF2, SHB, NKX6-1, TLR9, TMEM278, ZBTB45, MOCOS, KCNJ11, KCNH6, INHA, SHC2, PIMREG, GADD45G, EEPD1, GOLT1A, TMPRSS11E, HAUS4, USP43, MAT2A, KCNH8, SPIB, NPTX2, TAS1R3, NXF1, SVIL, TPM1, EPS8L3, TRERF1, ZIC2, PLG, ID4, RMND5B, GAREM1, SOX9, RSAD1, UBE2J2, ZIC5, CLMN, NRG3, HOXA9, LAD1, DUSP8, HOOK1, PDX1, GTF2A1, IL13RA1, ADAMTS9, CALHM3, C20orf202, GDAP1, PTMA, KIF13A, GINS2, TMEM171, PNPLA3, NSFL1C, PSMG4, COBLL1, CD9, CSKMT, MYMX, POU4F1, RSPH14, HOXD10, MYRF, WDR59, FAM171A1, FGFR4, NGFR, HOXB9, RAB36, RAB40C, MYO1B, SOX4, SRCIN1, CARS2, CPN1, DCDC2, PIK3C2B, ARHGEF16, NRCAM, LYPD1, C8orf82, C10orf53, TRMT61A, NOL9, FAM120B, MTA2, IL25, COX19, KLHDC7A, MCTP1, KCNQ4, HOXA5, PSTPIP2, MZF1, ARL6IP4, FARP1, CBX4, SOWAHA, MEX3B, TMEM229A, DLL4, FOXP2, BCR, SUSD4, BRINP3, JAG1, SNAI1, MAFF, ASCL5, DNAH9, LZTS2, ZFHX3, NR2F6, TJP3, EPCAM, STPG3, APELA, COL27A1, PPP1R37, ITFG1, VPS28, CLEC17A, CLDN16, PTPN18, ZBTB4, RASSF7, CDC42EP4, SNRNP27, PHYHIPL, TMEM176B, MKNK2, ARHGEF11, TINAGL1, LRRC70, SYNGR2, PARVA, KIF12, SLC18A3, TRIM28, CHD3, CHDH, LIPG, IMPDH2, TET2, CPSF4L, FTH1, BIK, IRF2BPL, CDON, NMU, FOXO3, EEF2K, PCDH1, PGCKA1, GGTLC1, ESRP2, PKHD1L1, METTL24, INTS6, SPINT1, AIPL1, ASCL2, HDGFL3, ALOX5, STUB1, INSR, ATP8B1, MACROD2, SEMA5A, LPAR2, EPHA4, SPTSSB, FZD1, KLK13, ZG16B, CD14, BSND, DUSP6, ATP6V1C2, ZNF205, DALRD3, CLDN4, GPR37, MYEOV, TUBA1A, ITGB4, FAM110C, NBEAL2, BCL11B, XAGE5, PMM1, CTBP2, CA9, HOXB5, LRTM3, FGFR3, ASB17, NCK2, CLN6, VPS8, CPTP, ZBTB7B, PDZD8, HOXA13, FOXD1, CNNM4, EBF3, HEPACAM2, IL17RB, SPSB4, TUBB2B, CDS1, PCSK5, IGSF21, MAP7, OBSL1, CX3CL1, MAP2, CLPSL1, PRSS12, GSE1, LSM7, TRPM4, FBXO32, LRRC56, HEXB, TUBB4B, PAX6, GOLIM4, RTKN, PTMS, PER2, HMOX1, VEGFD, CARMIL1, SHROOM2, SRSF3, GABRA2, ANKRD40CL, WDR82, C19orf44, NRTN, MYZAP, PTPRT, ID2, HNF4G, TEDC1, FEM1B, PTK7, APOBEC4, LRRC14, ZNF214, ARHGEF19, JPH1, GPR153, GNA11, CYP4Z1, DACH1, MSX2, RGS12, ST8SIA6, PTPRJ, CGNL1, WIPF1, SH3BP4, APBB2, OGFOD2, MEX3A, ARHGEF2, CLDN3, ME3, HOXB3, GNG13, SH2D3A, KCNU1, PPP1R14B, TNS2, OR14A16, JUP, TEAD1, AFAP1, PRXL2A, KRT40, NDUFAF3, CAMK2N1, VDAC1, KCNK3, C2CD4D, DNAAF3, KRT18, FRAT2, CCSER1, MSX1, FA2H, AHRR, BTBD17, PLEKHG6, HIP1R, FTL, POU2AF3, SACK1E, KREMEN2, SEMA3F, NR1H2, KBTBD11, BAHCC1, UVSSA, MYO5C, KCND3, SACK1B, INPP5J, RAB20, NFATC4, VANGL2, NDOR1, CTDSP2, ZNF704, DAPK1, RNF157, BCL11A, MYT1, CLDN7, HOXA3, EMCN, ADGRL3, ZNF710, CBX8, SDC1, TP53I3, TMEM37, CACNA1S, PLA2G4D, ART5, KCNC3, GNAI1, KAZN, RASAL2, ICA1, MEST, KIF26B, ERRFI1, GATA5, FRMD5, LRRC10B, CD46, EGR3, ANXA3, ING1, ASTN2, SERPINA11, CLDN19, TNS1, CBLN1, UBE2M, STXBP6, SEL1L2, DCHS2, IGF2BP2, ALDH2, PPP1R36, UGT8, ADGRG6, TMEM74B, IRF2BP1, PRSS22, KSR2, PAX8, TAS1R1, C2CD4B, ACTN1, ZNF844, HES1, TMOD2, SGSM1, TTYH3, MRPL38, TSKU, COXFA4L2, HOXD12, SLC6A6, C12orf57, EHF, TNNI1, CNN3, PLXNA2, SUCNR1, GJC3, ST18, CD300LF, ECI2, PIK3CG, GPT, CLRN3, GRB7, TMC4, RCN1, NCMAP, GFER, MRPL28, LRRC43, ANGPTL8, HOXD13, CEBPB, MGAM2
Column: 41588_2026_2755_MOESM6_ESM.xlsx-top1k_proteinCoding_gene-Topic8_Gene

Genes (999): AXL, NALCN, PAX8, COL6A2, LDB2, CDH11, STAT6, ITGB1, BMAL2, ZFP82, TMEM247, VIM, HPD, ADAMTS10, EFEMP1, ZNF474, PLAT, CRYBA1, CTSK, COX7A1, DAB2IP, OR2Y1, EBF3, F3, PEG3, SPARC, TIMP1, SLC35G2, MRC2, THBS1, TPBG, ADAM23, TMEM92, CHST4, NDUFC2-KCTD14, MDFI, TSHZ3, TDRP, ADAMTS5, OAF, NPAS3, PDGFC, PTPN3, ZMYM1, COL1A1, RAB3IL1, PMP22, STON1-GTF2A1L, NLRP2, GBP1, SOX11, SULF2, LRRC61, EVC, BOK, OR2F2, CPED1, FJX1, CPXM1, CST4, KIF7, FSTL1, LRTM1, ADAMTS14, ANKRD60, DUXA, ZNF267, CTHRC1, WTIP, TNS1, SPTBN1, FCGR2A, TBX2, PPY, MSANTD3-TMEFF1, BRINP1, TOM1, HSD11B1, TNN, CYBRD1, CYP27C1, DEFB124, IL34, RPS17, TMEM100, PRRX1, ANXA2, RIMBP2, KRTAP2-2, GJA1, MC2R, ADAMTS12, CELA2B, TG, KCNF1, ERVV-2, PKM, PGS1, EYA1, TUBA1C, INA, DCBLD1, GGT5, LRCOL1, FGF5, DYSF, CRABP2, ST3GAL4, AR, PRCD, TRIML2, CAVIN1, MYL2, SH3BP1, FAM184A, CMYA5, GPR85, HOXD11, CST1, CSDC2, LHX8, TRIM55, SUB1, FMNL3, FAM110B, SNAP25, BIRC7, ABTB3, OR8D1, RFX8, PI15, ANGPTL2, MMP3, SPATA13, LBP, CSF1R, MPG, GALNT9, CHODL, PRG2, CHRNA1, FZD10, LHFPL6, CLIP4, C1orf94, PRKCH, LRRC49, GAST, FPR2, NRK, MAP1LC3C, IKBKE, ZNF564, CHRDL1, PTGFR, C10orf71, CBLL2, PSD3, KRT86, MPP4, RDH16, MYLK2, TGM2, MSR1, FKBP6, OR4F15, RAB31, SLC9A5, PPFIBP1, OR4D6, SCARA3, STK11, PRKD1, PSG8, MEIS2, MUC5AC, DKK2, NFATC1, SLC41A2, TBX18, KRTAP12-1, HEG1, FNDC1, DCLK1, RFTN2, DCN, NLGN4X, THBS2, TSPAN6, TP63, ADAMTS4, LY86, ACTR3C, SLC2A5, ACKR4, NDUFC2, TM4SF19, MRGPRF, FBXL7, PPFIA2, ANPEP, SMG9, TSPAN11, APBB3, CCDC170, NFATC2, CCDC80, SETD7, SLIT3, BEND2, COL24A1, OSMR, KCNE4, LRRN4CL, NTRK3, CREB3L2, TNFRSF6B, HAUS7, TMEM191C, EDA2R, GREM1, KCNJ1, APBA2, OR5C1, SERPINE1, RRAD, FXYD6, FIGN, SLCO2B1, SLC24A2, OLFML2A, STC2, OBP2A, SH3GL3, ITGBL1, PGK1, MUSTN1, SERPINA3, THBD, GPHB5, NAV2, DIP2C, IL2RB, NUAK1, AFAP1L2, CXCL10, SYNE3, C1QTNF4, KRTAP2-4, PAPOLB, UBE2L3, AZIN1, RGS17, DPT, SSC5D, SPMIP5, LGI2, PEAR1, CAVIN3, DPEP2NB, MRGPRD, AKAP12, LRRC15, PTPRM, BACC1, SEMA3A, KRTAP2-3, EDNRA, PTX3, SIN3B, BCAT1, SCGB3A2, NOBOX, TMIGD3, RAB7B, INHBA, PTPRN, COL27A1, IL1R1, CCDC8, C14orf132, MID2, CPA1, LUM, COL1A2, CDRT15, HHIPL2, FXYD2, SHCBP1L, P4HA3, C11orf16, ARHGAP24, AJAP1, ACTN1, SF3A3, LIMK1, MCC, SAXO5, FILIP1, METTL6, CD109, CHST3, VXN, TMEM108, GUCY1A2, ISLR, ZFP64, RSPO3, FAIM2, SERPINF1, FGFR1, KRT32, GAB2, FN1, ZFHX3, OR5V1, CCDC85A, RASSF5, ITGA11, SCN1B, VASH2, TMTC1, OR6Q1, NAT14, CSMD2, CCL2, FAM170B, RBMS3, MEDAG, RADIL, RBMS1, ASIC2, MAGI2, ZMAT4, TCP11, S100A3, APCDD1L, KLHL33, TWIST1, CLMP, RDH8, CDH13, HOXD8, MRC1, NPAS2, LRRC17, COL3A1, FBN1, EML1, CACNA1A, MPO, ADAM33, CD163L1, ARMC9, S100A4, CCL11, COL8A1, TGFB2, HSPA12B, CDKL1, TRIM66, MB, NTN1, DRC1, COL4A2, MTLN, ASB5, GYPC, DCAF4L2, CACNA1I, TGFBR3, COL8A2, EFNB3, ARHGAP28, TFAP2C, IL31RA, CDH5, GUCA1B, GARIN1B, CXCL8, TTN, EDNRB, PHLDA3, FAP, SMCO2, HS3ST3A1, ENPP2, PRRG3, SYT6, LOXL1, CPN2, ZNF536, CACNA2D1, TNFRSF19, ST3GAL2, MFAP4, NR2F1, EHD3, PLPP4, C1QTNF7, A4GALT, HTR1D, PHACTR3, MLH3, MMP10, IL17B, C8B, SOX5, CEMIP, MFAP2, PLD1, HABP2, FBXO17, PAPLN, MMP16, WNT7B, CAV1, LRFN5, ARSJ, CNRIP1, CSF3, ITIH4, MMP17, MAS1, MMP14, KCNG1, VSTM4, A3GALT2, GLI2, NSG2, RIN1, CCL7, BPIFA3, BACH1, RAX, CENPA, TIFAB, PHF21B, MAF, CNTNAP2, OR4D10, TRAF2, BHLHE22, SCARA5, TREM1, SPACA6, FHL3, TMEM119, MYL10, SBK3, IGFN1, WNK3, LYVE1, CPA4, NPTX2, PRDM11, ETV4, KRTAP12-2, FAT4, PLXNA4, NR2F2, RASGRP3, FAM43B, ENOX1, DZIP1, IP6K3, DRC11, GPR183, PLOD2, TAF15, FAM20A, SLC43A3, LPIN1, ATP2C1, MMP1, MTHFD2L, CCIN, IL10, C20orf141, VAX2, ABI3BP, PDZRN4, HAND2, ZNF99, RBPMS, CD276, C11orf86, RTL3, IGF2, TMPRSS11A, PXDNL, MAP7D3, SDC2, TIMP2, BHMT2, ACOD1, OR12D3, TENM3, PDPN, CAPN2, CCDC91, MYO18B, LMCD1, SPHK1, MT2A, HOXD9, TNFRSF9, VCAM1, SNTB2, GIP, TUBB1, ART4, FGF10, COL12A1, IL6, FOXF1, CALD1, RIPOR3, MICALL1, TCF21, ZNF521, PNMA8A, NIM1K, WSCD1, WNT2, PPP1R3C, SALL1, FOXS1, DST, LIMD1, ALDH4A1, HDGFL1, RNF113B, CCNA1, FAM180A, ZIM2, C1orf198, PRTG, SYT14, ADAM21, UBD, TRPV4, ASIC5, PYGL, KRT78, ITGA8, OCSTAMP, MMP19, TMEM239, HECW2, CPZ, CXCL6, THY1, IGF1, PDCD1LG2, ABCA6, NDUFS2, AHDC1, TGFBI, CCDC57, COL7A1, GPR78, FLRT2, TPM2, HSPB8, SCN3B, TRPA1, RELN, RUNX1T1, TUBB6, OSBPL5, FMOD, HTRA3, KCNK3, NEFM, ALDH1A3, COL5A1, ABLIM3, SHANK1, GSC, PDLIM7, SNAI2, PTN, NPTN, MBL2, ACTC1, TMEM200C, PROX1, SERPINH1, ST3GAL6, HAS1, MXRA8, SGIP1, FRMD4B, PTK7, TAS2R43, LCP2, MSANTD3, LEP, IL20, NID2, ELK3, ADH1A, PTGS2, PREX1, PRRX2, LYZL2, DPYSL3, INSYN2B, PRTFDC1, CEMIP2, ZEB2, CHRDL2, FSCN1, LAMC3, DAPK2, SASH1, KCNH5, ABCC2, PANX1, KRT6A, RARB, SLFN12, COL22A1, ZIM3, TNFAIP6, MRAS, S100A12, EMP1, TNIP1, TMCO5A, OR4D9, OR4F6, CYGB, RAD54L2, LAMA1, SST, CLU, PTGDR, MYL9, VGLL3, HCAR2, TMEM95, PAMR1, TENM4, SIX2, MUC21, EFS, BOC, SSH1, KRTAP1-5, COL18A1, EMID1, ADAMTSL3, ST3GAL1, SPMAP2, SPATA31D3, SCG2, GJC1, SH3RF3, HECW1, SSUH2, DOCK1, CEP295NL, PABPC5, MCHR1, ST6GALNAC5, NOVA1, AEBP1, CCT8L2, UCN2, ROBO4, ANXA5, LRCH2, ITGAM, PLAU, ZNF98, JRK, S1PR3, KRT82, EVC2, NT5E, FLNC, IGFBP5, ITGA5, OLFML1, MYH3, HHLA1, HTR1B, KRT80, C10orf90, C18orf63, SNCAIP, LAMC1, ETS1, SLC41A3, FXR1, GDNF, CDH2, SLC9A9, MAB21L2, DCT, LOX, ZFHX4, MMP8, STAR, TTYH3, IRX2, SBNO2, HRH1, GAS7, DKK3, IGFBP7, COL5A2, OLFML3, HTRA1, CPA5, IFI16, TRIM67, VSTM2L, COL6A6, CXCL13, ZNF730, RORB, SCUBE1, PLXND1, SPSB4, MFGE8, CHI3L1, TVP23A, NMNAT2, ADAMTS2, LOXL4, NEXN, ZSWIM4, HOXD10, SHISAL1, PDE1A, PRKAG3, NAV1, ENDOU, TNC, STK32B, GLIS1, ROR2, ADAMTS3, FERD3L, DDAH1, PTGES, RNASE7, MUC22, CYP21A2, SERPING1, COLEC12, PLA2G2D, OPTC, CSNK2A3, AADACL2, KLF17, SACS, ATF7IP2, KIAA1614, CIB4, SLC27A6, LY96, KIF25, G0S2, SPATA16, GXYLT2, FBLN2, ERVV-1, ANGPT4, GFRA4, LAYN, RHOJ, CCL21, RHBDF1, PRDM1, GPR176, SLC26A9, KRT79, OLFML2B, FILIP1L, ANGPT1, ADAM12, COL11A1, GNG11, CDRT4, CDA, TRAFD1, RUNX2, CDH16, JCAD, PNPLA5, RORA, FAM162B, FCN2, ASAP1, VEGFC, COL6A5, PCDH7, BTG4, DUSP14, SEZ6, HMCN1, KALRN, RGS4, GPC6, FOXG1, FBXO9, ANTXR1, KIF26B, LIFR, WNT5A, NXNL2, SPATA31F1, FGF13, LARP6, TGFB3, TMPRSS11D, TMBIM6, ADGRG3, MSC, FXYD6-FXYD2, DGKI, MASP1, CELSR1, CLEC11A, SYNC, GALNT15, BGN, PTHLH, ALPK2, C9, SVEP1, TTC39C, IL7R, NRP2, CHST1, STAB1, ST8SIA1, BPI, FERMT2, BEND6, PLPPR4, PLEKHG4, HIGD1A, PLIN4, LGALS1, MYBPH, IL24, RAB13, IL4, IL11, STAB2, BEST3, RASSF8, CHRNA9, ABCA4, XAF1, AUTS2, KIRREL3, ARLN, BNC1, NTF3, MEIS1, PRICKLE2, PDGFRB, ZSCAN1, ADGRE2, PHLDB2, EHD2, TDO2, CAMK1G, DTX1, PNPLA3, DCANP1, LRRC3C, SH3PXD2B, SLC6A2, VASN, LYST, HDGFL3, EMILIN1, H6PD, LAMA4, ACKR5, NID1, RHBDD2, MMP9, PDLIM3, TWIST2, PCDH18, ARMS2, CLN8, KRTAP1-3, RFPL4B, ALDH1A2, CELF4, C11orf96, ACTL8, PTGIR, CRISPLD2, LRRTM2, GAL, FOXRED2, PRPSAP1, GFPT2, SFRP4, COL6A3, REM1, GBP5, PIEZO2, IL16, IGFL4, TMEM212, GUCY1A1, MPDZ, CLIP3, UTP11, GUCY1B1, KSR1, MYO3B, RIMBP3B, TRMT9B, PARD6G, SOBP, FOXC2, ADGRA2, FIBIN, ZSWIM2, APOL6, ADRA1D, FADS3, ACTBL2, FBLN5, DDR2, SLC35F6, MEOX1, PDLIM4, C1QTNF5, ZNF273, TRIM50, PTPRE, SERPINA2, OR14J1, NRXN3, KRTAP12-3, TRIB3, CSF1, CCL8, PSORS1C1, KLHL40, OR5M1, RAI14, KLHL14, SRPX2, KYNU, CSF2, PXDN, KIAA1755, COL6A1, GLI3, TMEM272, CD82, XG, NAV3, CELA2A, IGDCC4, GPSM1, COL4A1, LY6K, STON1, DOK6, DOK5, TIMP3, SEMA3D, SLC1A7, ENAH, KRTAP1-4, CYP7B1, FBLN1, CPM, CFH, TMEM51, DAAM2, PLEKHG5, PLB1, VCAN, KRT2, NREP, EBI3, PHC2, FGD5, COL16A1, KIRREL1, CTNNA1, COL5A3, ZNF697
Column: 41588_2026_2755_MOESM6_ESM.xlsx-top1k_proteinCoding_gene-Topic9_Gene

Paper: PMC13649587 (part 3 of 16)
